Gene lists read by software from the paper's tables and supplementary files (Rummagene). Names were converted to human gene symbols, whatever the organism studied; row order is not kept.

Genes (772): DNAH8, TXLNG, FKBP5, NPTX1, TMTC4, E2F3, RIMS2, CSRP1, DGCR8, PPP1R1C, TRERF1, DLX6, EVI5, OR2A42, ARHGEF40, SGIP1, ADCY2, CAPN14, SEMA5B, TPRA1, CEP295NL, DNAJC21, LRP1, TTN, SBF2, FRG2C, GTF3C2, RAD51AP2, PRRX2, RNF215, FGF6, GPLD1, FCGR2C, CYBRD1, POLR3H, SLC7A2, GRIK4, PAX9, PPIG, AOX1, RGL3, DDX56, HNF1A, NELL2, RFPL3, DYRK1A, CYP2A6, MYMK, ANO7, TRPA1, TRIM45, WDR62, GGT1, ARHGEF25, ANP32E, DIPK1B, SAR1B, HS6ST2, FLYWCH1, ITGAX, ZNF431, SLC14A1, ZPBP, PPP4R3A, SLC35F3, ORM1, PHLDB1, GRID2IP, ZNF727, CAGE1, L3MBTL3, LIG1, KATNIP, PRDM9, HLF, PARVG, GPC4, ACSL1, GPR157, ZFR2, KRTAP4-7, GABRR2, CREB3, S100A10, GH1, MGMT, ALMS1, CD101, NCAN, SNX20, RHOT2, STS, OR2G6, PRSS2, PIGM, PTPN21, RUFY3, ACO1, OR1A1, ARHGAP36, TBC1D19, MAP3K19, ABHD1, FOXP2, TRPM6, SPTLC3, PATE4, E2F1, STMN2, CUL3, CCDC80, TRAF7, TLR9, GRIN2A, SPATA13, MAK, PCDHGA3, NLGN3, MUC16, ZNF552, SPSB4, SLC19A3, ZNF215, ARHGAP35, ZNHIT3, RAB28, MYO10, ALPK3, SIGLEC1, CS, BCLAF1, DNAJC24, SLC67A2, AK5, RASSF10, SDK1, ASPM, SSH1, RIBC1, TGFB2, IL17RE, RPN2, CAPN1, DENND6A, DDX19B, ASXL2, TRIQK, PSD, RAB3GAP2, CHL1, HEXD, ACTR3C, MUC12, IL17RD, ZNF419, LRIT2, KAT2A, TRPV2, ARHGAP22, STK3, COL27A1, ESR1, TPK1, TRPM8, RBM14-RBM4, SLC68A1, RALGAPA2, MSH4, SIPA1L3, DRD5, LRFN1, OR1L3, EVA1B, ZSCAN18, TNNI3, ADGRG1, SH2B3, OR1E2, STXBP4, SEC16A, SPON1, SH3BGRL, RFNG, PREX1, SLCO2A1, CLIC3, POPDC2, UNC79, MTA3, TIMELESS, ZSWIM9, CEMIP2, PGBD5, EID2, HSPA6, SLC35D2, CDX2, FAAP100, CHD7, MTG1, C2orf80, ILDR1, KATNA1, MAST3, DPPA2, TOR1AIP1, USP20, CACNA1A, DARS1, H2AJ, ADGRE1, NDUFS4, EPN2, ABLIM2, DOCK9, MYH14, ANKRD26, PXDNL, VMA12, PIK3C2A, TMEM236, PRICKLE1, TNNT3, ZNF292, CFAP91, SLC39A3, CYP1B1, ADAM2, AJAP1, PCDH10, STXBP5L, NLRP4, GPR52, TSC2, HS3ST1, PSAT1, MUCL1, DCST1, NGEF, COPG2, FAT3, RAI1, NLRP7, ADAMTSL2, BBS9, MAG, DYNC1I2, ZNF226, BZW1, MYH10, PPP1R3D, CLK3, CTTNBP2NL, TCEAL6, SCRN2, SIN3B, SKIDA1, MANBA, ALG10B, MUC19, CCDC62, SYNE1, FMN2, ZFP64, RPL34, VPS33A, CEP350, ARHGAP20, RAPGEF4, TAS2R16, MYCBP, OGDHL, CDH9, ZMYM3, APOB, GNAS, ZNF862, EIF3J, RFX1, PDYN, CTU2, EPM2A, GM2A, WDFY4, CHN2, TEKT4, COL6A2, HGF, RPS6KA5, DCLK3, PRKCE, SYT17, CROCC, PPIP5K1, PRIM2, TEDC2, RYR1, TIMM21, CHAMP1, COL13A1, RELN, ESYT3, POLE, TNFRSF10B, LRRC75B, SCAF4, SLC25A23, WDR13, SLC26A7, RYR3, TMEM132B, BEND4, ETS2, BANP, COPB1, RBMXL3, ATP11A, SAMSN1, MTCL3, ADARB1, BPIFB2, GIMAP8, SLC26A4, NUP210, CTC1, MASP1, EPPIN-WFDC6, OR2M4, CASS4, PATJ, TNIP3, STAB2, KRABD3, CASP8, BCL9L, KRT80, RAPH1, CD79B, HOOK2, XIRP2, SPEF2, TFCP2L1, KRTAP20-1, TBC1D30, COL16A1, INPP4B, POU5F1B, SACS, PDE5A, LAMA5, TRPM7, TKTL1, MAP3K4, CARF, ARFGAP1, GIMAP7, DGCR2, COL6A1, CYP46A1, EPX, CILP, TTLL10, NLRP14, BEGAIN, KIAA1671, FKBPL, CNTN5, NAGK, NOTCH3, RUNX3, ADAM29, OSR2, HTT, ZNF789, NPBWR1, INF2, OR10A7, MGAM, FAP, ZBTB20, KRT14, AMER1, MYO18B, PDZD4, TONSL, TENM1, TUBGCP6, SMPD1, PIK3CG, ANKRD6, MAN2C1, GAN, IGFL1, MAP2K4, GBP6, MMP7, ZNF808, MAGEC3, CCR2, SLAIN1, ASCC3, PALLD, ITGAE, IKZF5, MAML3, PRR23B, TMF1, SLC13A2, TEP1, TP53, SPMIP3, SLC37A2, CDHR1, ADAM23, GRP, KLHL40, SIGLEC10, DCAF15, ZP2, AK8, HDAC1, ERICH6B, SLC1A3, NOL6, PLCL2, ST8SIA1, EZHIP, CORO6, RSBN1, PREX2, COMP, CDH11, UVRAG, HTN3, MIER1, PABPC3, SPTBN4, FGB, CTSF, CFL2, ATP13A5, FAHD2B, THBS2, CDC25A, KCNK15, ALPG, DMBT1, FCGBP, NID2, SPAG6, ST8SIA4, EMC2, PDCD6, MBNL1, KLHL36, LIPA, C8orf74, SOX11, UTP20, NPC1, NRXN1, CCBE1, KEAP1, IQCH, WWP2, SMPD2, TRDN, GARIN4, LRIG2, JAKMIP3, ARHGEF4, ASB5, EFEMP2, NIN, EPS15, R3HDM4, KRAS, NKIRAS2, PDE4B, NETO1, MYO19, GRM1, GCNA, B3GAT1, RAD54L, DCLK1, CKLF, MED16, ABCA13, NTNG2, UBXN10, ARHGAP28, FNDC1, RETSAT, TNFAIP2, SEC14L6, GRHPR, TNRC6B, PHF8, PAK3, TSC1, HOXB2, CREB5, CNTRL, COPG1, ASTN2, KCNN3, LBX1, AKAP6, ACAN, KDELR2, PRKCQ, OTUB1, CDH4, HDAC5, DEF6, NLGN1, PRKD3, SPIRE1, SNED1, THSD7A, SLC22A16, BDP1, PAPOLB, ELOA2, MGA, USP1, ENPP3, ARHGEF37, PITPNC1, RBP1, MARVELD3, SYT14, BACH2, FPR2, CYP3A4, PUSL1, SLFN5, NDRG1, KIF17, MAP2, EPHA8, ADCY6, CACNA1H, CFAP251, COL18A1, TMPRSS11B, OR6B1, RPS6KA2, ANAPC5, SHARPIN, CPS1, PKP2, KCTD6, SERF2, PRSS38, OR51A7, ERICH3, MFRP, LDLR, SOSTDC1, EIF3E, CYP4F2, HMGXB3, COL11A1, PPP1R13L, CPLANE1, FBN2, PRPF3, VCF2, GBP2, NOTCH2, ITGAL, BTAF1, LPCAT1, EMG1, FREM2, MRPL11, COL5A1, ABCD1, RSAD1, ERVMER34-1, ABAT, PHOX2B, ADCYAP1, ABCC12, DLG5, SMIM43, NID1, RB1, TEX44, ASTN1, RIMBP2, PWWP2A, OR4N4, WNT3A, PRKCG, DRP2, ITPA, MARK4, LILRB3, CPM, SIM1, PLCH2, ZSCAN21, ZNF197, ANKRD36, KCTD14, MAGEA8, RHO, NUP85, KCNE1, ANKRD28, SLC35B3, FAM8A1, TEKT2, TCF20, RP1, GNPAT, LTN1, ANO6, TAF4, APC, TAF1L, SHISA7, LRCH1, OXR1, CRISPLD1, USH2A, PWWP2B, DLX1, SIRT7, CRKL, DBT, DNAH12, CYP17A1, CHIC1, MAP1A, IL32, SEC14L5, EPS8L1, PJA2, DFFB, EHD2, TUBB6, TSHZ2, DNTTIP2, STAU1, CRTC1, HEATR5A, COL22A1, RNF31, FZD7, PANK1, ANGPT4, ROBO1, FBN3, KIF26B, FUS, NKPD1, SPATA7, WDR72, IBSP, SLC4A1, DDX41, ATP2A1, RHPN2, SIRPB1, CCDC171, OR8G1, ESX1, SACK1A, BOLL, PLD2, DMD, PTPN3, EPB42, NPAS2, FBXL13, PPP3CB, SETD9, CLEC16A, ACHE, IQSEC3, VWF, RBFOX1, NPHS1, FBXW5, MTCL2, LIMD1, GGNBP2, CWC27, ATP2B2, CACNA2D4, HLA-DRB5, SOS2, SMG1, CERS1, TSPAN9, HELQ, PRXL2C, POLD1, BAHD1, RRP7A, TARS1, FGF14, MSL3, NCOA6, PLCG2, ABLIM1, ZNF396, C6orf132, PRUNE2, DNAH3, GRM5, COL7A1, NDUFAB1, SRGAP2, GPR101, MYO9B, HFE, ZYG11B, FLG, TMEM121, PDS5A, PYGB, FRY, ARHGAP12, SNAPC4, SHANK3, USP32, APPL2, G3BP1, RBMX2, HSDL1, DPY19L3, OR4F17, SYNCRIP, NEMP1, MAP3K1, KCNJ5, PCDH17, SLC12A9, SYT16, UNC13B, NPM1, KRT25, ZNF585A, DNAH5, CBFA2T3, DDX19A, IP6K2, RNF103, OR1S2, MRPS24, BPIFB6, KLF1, SLC4A2, ZNF285, TRPM1, COL11A2, H2BC13, ABCA2, DUSP19, TBC1D10B, WDR7, PSG6, ZNF721, USP28, ITGA8, CTNNB1, CCDC184
Column: gutjnl-2019-319438supp006.xlsx-All_Somatic_mutations_CRC-Unnamed_4

Genes (399): PPIP5K1, TAS2R16, MARVELD3, PRDM9, CCBE1, SEC14L5, GPR101, SLC35D2, PATE4, PRUNE2, USH2A, NCAN, SMPD1, GH1, CFAP251, SGIP1, DDX41, SPMIP3, COL16A1, INF2, G3BP1, ESR1, NOTCH2, PRRX2, BDP1, TPRA1, ACHE, EPB42, FBXW5, EPN2, THBS2, TRAF7, CDX2, E2F3, SOX11, HMGXB3, TRERF1, NLRP14, ZNF215, PSD, CACNA1A, CLEC16A, H2BC13, COL7A1, FPR2, ZNF721, ST8SIA1, ARHGAP35, CCDC171, SLC35B3, USP1, ADAMTSL2, HLF, WDR62, SLC26A4, PRIM2, IBSP, HNF1A, NID1, ARHGEF40, GRM5, AK5, OR2M4, ZNF585A, PIGM, CLIC3, HTT, RASSF10, POU5F1B, SPATA7, SLC1A3, KCNK15, CRTC1, CEP295NL, AKAP6, KLHL40, TUBB6, HSDL1, PPIG, APC, COL27A1, OR10A7, GPC4, ASB5, MRPS24, LIG1, GRIK4, ABCC12, CKLF, CASP8, RNF103, PLD2, PPP3CB, PRKCQ, ADAM29, FGB, TIMELESS, MAP3K1, OXR1, RHO, ARHGEF4, PREX2, SCAF4, DMBT1, PPP1R3D, HELQ, WDFY4, ZSCAN21, FRG2C, PRKD3, ARHGAP28, BPIFB2, USP28, GPR157, EIF3E, APOB, EVI5, EIF3J, NUP210, RAI1, MED16, ELOA2, THSD7A, LTN1, TBC1D10B, IKZF5, ZNF862, CARF, RHOT2, NDRG1, PRPF3, RAB3GAP2, IL17RD, GARIN4, SNX20, FGF6, TBC1D30, CERS1, ABCA2, CD79B, ATP11A, OGDHL, ZSCAN18, PCDH17, PPP1R13L, HOOK2, GGNBP2, KCNN3, DLG5, RBM14-RBM4, TENM1, SLC22A16, ABCD1, STK3, MTA3, SYT14, SLFN5, DNTTIP2, CEMIP2, TONSL, NPBWR1, RSBN1, ADAM2, MAP2K4, RPS6KA2, ZNHIT3, CFL2, HEATR5A, NPHS1, SAMSN1, OR4N4, GIMAP7, CYP4F2, POPDC2, ZNF285, CFAP91, OR6B1, TSHZ2, ANAPC5, NLGN3, KAT2A, DCLK3, B3GAT1, VWF, CWC27, ESX1, TPK1, PRICKLE1, TGFB2, RETSAT, SDK1, ABCA13, GTF3C2, PRSS38, XIRP2, SLC37A2, PLCL2, AOX1, BANP, PATJ, SYT16, FAM8A1, TSC1, NOL6, PCDH10, SIN3B, GAN, TXLNG, MYMK, OR2A42, CASS4, MAGEA8, ZNF789, MAG, PHF8, NOTCH3, DGCR2, BOLL, EPX, KCNE1, FREM2, CTNNB1, ZBTB20, SLC13A2, SLC26A7, VMA12, CILP, DFFB, SLC4A2, HSPA6, HDAC1, FBN3, KATNA1, ACO1, NEMP1, PGBD5, AMER1, ATP2A1, AK8, IGFL1, RFX1, RBMX2, MTG1, IP6K2, PLCH2, JAKMIP3, CPLANE1, PYGB, PJA2, SKIDA1, RYR1, TAF4, SLC67A2, PDZD4, MAP2, TEX44, PDE4B, TRPM1, ZMYM3, KCNJ5, SLC25A23, ADCY6, BAHD1, NLGN1, UTP20, CCDC184, DNAH8, NPC1, POLR3H, DUSP19, CROCC, TCEAL6, MTCL2, CDH11, ZNF292, MARK4, MYO10, SEMA5B, MAP3K19, BBS9, SNAPC4, NIN, GRID2IP, TNIP3, ATP13A5, VCF2, NLRP7, ZNF808, FKBPL, TLR9, ARHGEF37, MFRP, SCRN2, MUC16, KCTD14, GM2A, BZW1, CTTNBP2NL, OR4F17, LRRC75B, CNTRL, DCAF15, SPIRE1, RIMBP2, RBP1, WDR72, MAML3, BEND4, TTN, ZNF552, LIPA, MYO18B, TCF20, CYP1B1, DYRK1A, CBFA2T3, FLYWCH1, TBC1D19, BCLAF1, EVA1B, NELL2, KRT25, RGL3, FLG, KEAP1, ZNF226, ROBO1, DBT, TEDC2, TRPV2, ANKRD6, KRTAP4-7, ASTN2, BCL9L, TRPM6, EPHA8, DDX56, GBP6, MGA, PDS5A, TSC2, CORO6, PIK3C2A, TFCP2L1, TOR1AIP1, KRAS, RAD51AP2, SH2B3, MAN2C1, FBXL13, COL13A1, TAF1L, TP53, MAST3, MYO19, EFEMP2, ASPM, PDCD6, E2F1, BTAF1, LRIG2, PRR23B, RP1, FCGBP, FBN2, LRFN1, TUBGCP6, TEKT4, HS3ST1, CACNA2D4, DIPK1B, TMF1, PHOX2B, ALMS1, LIMD1, C6orf132, RBMXL3, ALPK3, CD101, PHLDB1, PPP1R1C, ARHGAP12, RIBC1, ERICH6B, GABRR2, FAT3, OR1A1, GIMAP8, TARS1, CYP2A6, SIGLEC1, DGCR8, SACS, PXDNL, SIM1, FUS, HDAC5, SEC16A, DNAH12
Column: gutjnl-2019-319438supp006.xlsx-CRC_Potential_pathogenic-Unnamed_2

Genes (74): EDNRB, MYO1B, AXIN2, CARD11, RBM10, TCF7L2, FAT1, MSH6, SMAD3, INHBA, H3C3, CASP8, GNAS, MAP2K4, CDC27, CDKN2A, FZD3, PREX2, EPHA5, SMAD4, GPC6, ZFHX3, FLT4, EGFR, RNF43, PTEN, AKT1, ARID1A, KRAS, ERBB2, GRIN2A, ACVR1B, STK11, FBXW7, PIK3R1, CDKN1B, TGFBR2, SMAD2, PTPN12, MSH2, MIER3, PDGFRA, APC, PTPRT, SOX9, LRP1B, B2M, JUN, ERBB4, TP53, KMT2D, AMER1, PTPRS, TPR, PIK3CA, TTN, PIK3CG, FAT4, FOXP1, EPHB1, ERBB3, TCERG1, MAP2K1, EPHA3, CTNNB1, IKZF1, KMT2C, ASXL1, NRAS, ACVR2A, BRAF, MSH3, ATM, TBX3
Column: gutjnl-2019-319438supp007.xlsx-S1-Recurrently_mutated_genes_in_CRC

Genes (247): ABHD12B, AJUBA, NKD1, TSR2, CLCA1, EMP1, CLDN1, PEDS1, UBD, CXCL8, HOXB5, LGR6, VSNL1, TEAD1, KRT17, MAP3K20, MGAT5, ANXA6, DUOXA2, QSER1, ATP2B4, CAV2, PCSK1, EMB, PRUNE1, LIF, PKP1, NCAPD3, SLC2A1, SLC36A4, SNX12, ZDHHC9, TM9SF1, ZNF532, PI3, NOTCH1, GGH, SNTB1, UBE2E1, FIBCD1, RGS2, NTRK2, ANG, ARMC2, RPP25, CD27, IGLL5, DUOX2, TAGAP, CD79A, PADI1, PRR11, PRAP1, CPA3, MORC4, COL6A1, LRP4, DEDD, ETV1, NR6A1, SLC4A11, SKAP1, CYP4X1, SUPT4H1, LAMB1, SGPL1, DNM1, SCD, BMP4, TMEM154, GALNT9, FAM120C, PHLDB2, PRPS2, INTS2, MEP1A, RUNX3, SAMSN1, TM4SF4, CEACAM6, FGD1, ASF1B, CAB39L, FABP1, LY6E, BCL2L1, CCND2, SLCO1B3, APCDD1, NMU, KRT23, MZB1, CCNQ, FGL1, PTMS, LCN2, TNNI2, ALDH1B1, C2orf69, WNT11, TPSB2, LAMA3, IDO1, NAA30, BAMBI, PI4K2A, KRT6B, DHFR, OLFM4, LRP8, RGL1, SESN1, TTPA, SLC39A6, OAS3, NUCB2, APOLD1, RTL6, PLAAT4, LCK, TMEM203, UBE2E2, LYRM1, INHBB, MUC6, NOTUM, PSTPIP2, AZGP1, ASCL2, ELF4, FGFR1, HOXB9, PEX5, CD69, SCML1, APOE, PLEKHA4, IPO5, SPRR1A, CD24, SP5, MSANTD4, SPINK1, CXXC5, OAS2, RUNX1, PLA2G2A, RAC2, NAA50, CD38, OGFRL1, TPSAB1, FRAS1, ARL4C, KLK10, SPATA6, FLNA, SH3PXD2B, XAF1, BCL11B, KIAA0930, KLK6, MLXIPL, GABRP, CCZ1B, TGFBR3, TNFRSF17, PROX1, DOK7, DMBT1, DCAF7, NFYB, RAB30, GPR15LG, TP53, FAM219B, PTGER2, DPYSL2, MMP7, SPON2, PDSS2, TIMP2, EPSTI1, NIBAN2, BST2, ZNF331, KRT80, RFWD3, JCHAIN, RHOH, RNF128, SYT8, IFIT3, S100A4, HMGB3, PAM, SFRP5, CRAT, HMGA1, PTPRO, DERL3, CTNNB1, IGFBP2, TMPRSS3, TRIM29, DMAC2L, MSX2, SLC7A5, CCSER2, FAM3C, KLK7, TOR4A, PEX11B, ITPR2, MGP, SLC1A4, MYBPC1, DPEP1, ALOX5AP, CNN3, CTSH, BCL2A1, CCL20, DCN, B4GALNT4, MVB12B, CXorf38, SLC6A14, UTRN, PIM2, ADAMTS14, EDAR, ANPEP, DCAF12, GOLGA7B, MCM4, TTC39C, ELK3, MDFIC, PPIC, TRIM23, TNFAIP2, VANGL2, PLS3, RFK, SLAMF7, EMD
Column: gutjnl-2019-319438supp010.xlsx-DEGs_of_cluster_in_FAP1-gene

Genes (250): IL7R, HSPA12A, VNN1, THAP2, SERPINE2, FSTL3, SLC39A10, TOP3B, SLC26A3, PRAP1, SNTB1, P2RY10, ACE2, DR1, C11orf96, BASP1, CPE, CEP15, MT1M, KLF7, HACD4, RNASE6, CRAT, G0S2, EYA3, ALDH1L1, HPDL, S100A2, TLR4, CAVIN3, PROCR, HDAC10, GIMAP7, GTF3C5, CHPT1, BOK, SKA3, SNAP47, TRIM54, PROM1, ATP11A, ST3GAL1, GRK3, ITM2A, PROX1, PARP4, SPOCK2, CLIC6, TMEM107, TNFRSF11B, CDA, PCP4, PLAAT3, PMEPA1, BAMBI, MEPCE, IL17F, PYY, FOXC1, SLC2A8, TOP2A, MUC5AC, NNMT, RBP1, CCL18, KRT6B, FIGNL1, GTF3A, ALG9, CSF2RB, SULT2B1, BAG4, RHOH, HLA-G, INSM1, ADAM8, TPX2, HOXA11, MSN, PLXNB3, TNNI3, WFS1, CCNJL, WDR5, TESC, CD52, GPAT3, ZNF585B, PCDH8, PKIA, ACOT8, SNCAIP, BEX4, AHNAK2, DPEP1, FYB1, TPSB2, KRT12, DEFA6, SRGN, CCR7, BCL2, DDX31, RAC2, CCNF, ANXA9, CCL3, SLC18A1, KLK11, WWP2, NSUN4, FFAR4, LRP3, CD2, PLTP, HLA-DPB1, LY6G6D, GREM1, TNS4, CD37, GASK1B, FLNA, CLDN2, RAD51AP1, KIAA1143, ACBD5, HSD17B2, MMP3, MAPK8IP3, POSTN, MMAB, CHGA, HBB, AXDND1, IL1B, PSORS1C1, SERPINB5, ATP6V1C2, SNPH, UBN2, RASSF10, ECM1, ART3, PLCD3, REG4, TM4SF1, REG1A, REG3A, IL33, AMY2B, SPTBN5, TACSTD2, ATG2A, TGDS, CCDC9B, MSX2, ZNF136, RAP1GAP, CACHD1, SPON2, CCDC88B, KRT17, TOP3A, TATDN2, TROAP, MSLN, PLCG2, COL4A2, REG1B, L1TD1, ANPEP, CREM, NR0B2, RNF149, AADAC, KCNH2, GCSH, WWTR1, SLC17A4, FRZB, F10, CD3D, TNF, SEMA3G, ELOVL5, PSCA, TJAP1, SPON1, BTBD3, TBX18, RGL1, MMP1, PACSIN3, AMIGO2, GCAT, NUF2, PRKCG, PCSK1N, CALB1, BMP4, FOXQ1, EPAS1, PIAS2, KLK12, PTPRC, BCL2A1, HBA2, FANCD2, MARCHF9, CRYBA2, B4GALNT4, LGALS2, CLCN2, LY9, PHLDA3, RAMP1, B3GNT7, TMPRSS3, ZNF618, HOXB2, TSHZ1, CXCR4, DSG3, MARVELD1, UBD, LIMD2, DSC3, GCG, LMBRD2, CAV2, TNNC1, COL4A1, CAPN9, CLIC3, EEF1AKMT1, TPSAB1, TNFAIP2, NKD2, KCNK6, BEST2, CRIP1, TGFBI, XPO4, RASSF9, OTUB2, FILIP1L, LTB, SNX30, PRR36, UGT2A3
Column: gutjnl-2019-319438supp010.xlsx-DEGs_of_cluster_in_FAP2-gene

Genes (363): MKS1, PCK1, VCAM1, KCNS3, PARP8, DGKA, CST7, GZMK, EMB, CEMP1, CCL19, MAF, KAT2B, ZNF286A, PRG2, C8orf82, A1BG, ZFYVE16, ZBP1, KLK8, CLEC2D, INPP4A, SLC25A20, COL3A1, TSPAN11, CLIC3, LYRM4, ZNF200, IKZF3, TEX30, GGT5, CTHRC1, CXCL9, MAP4K1, NFATC2, MYO1G, TNFRSF11B, TCF21, S100A9, JAK3, IFT22, TIMELESS, SEMA4G, IGIP, FPGT, CD177, GATA2, PITPNM3, SLC66A3, SPOCK2, IL18R1, PDGFC, B4GAT1, TMEM106B, COL6A3, PRPF38A, GJB5, COL6A2, EFCC1, ITPKB, ARHGAP9, CLBA1, AQP8, PUS1, CCDC51, ERCC6L2, CD69, PXYLP1, SEMA6D, ZBTB2, C16orf54, TRIM66, LCP1, AKR7L, TRIB2, PXMP4, ZNF449, GUCA2A, LRCH1, VASN, NKRF, GRAMD1C, ADA, PDGFRA, ZNF575, ZFP14, TPSB2, PPP1R14C, HPGDS, PRF1, CXCL8, RASSF2, ANKRD13C, GSTA1, AEBP1, LAT, RHOH, EEF1AKMT3, GBP5, GPR137B, SLC28A2, CROT, RASSF5, MED23, ALDH1A3, HYKK, GEN1, GCG, NEU4, CYFIP2, DOCK8, NSG1, NR1H4, EMILIN1, CD2, SACK1E, GNA13, HS6ST1, LIMD2, GIMAP2, HDC, TFEB, ACAP1, ACAT2, NKD1, AK4, TNFRSF1B, LDB2, SEMA3F, CHP2, SGTB, AKR1B1, CXCL5, C3, NAA16, ZAP70, BANK1, EYA2, GALNT12, CD3D, TAGAP, FN1, TRPA1, PLK4, APOE, GJA1, COL5A2, FASLG, LOXL2, BAG4, IGFBP5, RBM48, ARRDC2, C2, PIERCE1, MYBL1, CD3E, SULT1C2, MSN, FCMR, BICC1, ATM, LTB, P2RX5, ADAMTS1, PCOLCE, CHST11, ANXA6, COL4A1, BCL2A1, TATDN2, C1S, DNASE2, ATXN1, APOBEC3G, IFNG, PPP1R2C, CMTR1, SERPINE2, CFB, DPH2, SLC16A9, RIPOR2, AQP9, POPDC3, CCL13, LY6E, FTO, EDNRB, RTP4, APOL2, CWH43, CA2, CTSK, ARHGDIB, CYB5R4, SLC4A4, ALKBH8, RBSN, NF1, PANK2, FERMT3, LRRC8C, HCST, IKZF1, IL7R, SLC37A2, UNC5B, FYB1, P2RY1, PI3, APCDD1, VPREB3, TPSAB1, SLC26A2, ZNF232, LATS1, SLC17A9, CFH, SIRPA, G0S2, TP53RK, CRLF3, CYB5R2, ETS1, CA1, TMEM131L, CIBAR1, LEF1, MFAP4, MBNL2, COL1A2, MICB, LTBP2, ITIH5, CD6, SLC2A13, PLXDC2, EVI2A, C2CD4B, CCL2, DTD2, SHQ1, MT1H, QSOX2, ADH1B, NT5DC2, WARS1, POC1A, STX7, ZDHHC8, NTRK2, RCHY1, THAP6, OSMR, QNG1, LAPTM5, SULF1, GBA3, EMP3, RGMB, CCL8, TM4SF1, FGFR1, C1R, STMN3, BUD13, TNFRSF4, VAV1, PRPF19, UGT2A3, NRG1, CCL11, SERPINB5, SEC24A, LRRC19, ZNF154, COL12A1, RNF157, PDE3A, TMEM70, GZMB, SLC2A3, MRC2, CPA3, SLITRK6, PKN1, CHST5, PPM1M, FYN, CXCL14, PLAT, GZMA, TIMP3, EIF5A2, A2M, LPXN, SACS, FAM20C, FBXO28, CCNJL, CD37, CLDN2, TMEM117, DIAPH2, FMO2, CD22, PNOC, URB1, SMAD1, PDXP, SLFN11, TRAT1, PIK3R1, HCLS1, IL10RA, NEK2, SCG5, PTGS2, PKIB, LAMA4, MMP12, CXCL10, ADAM19, SORBS1, XPR1, CA4, BEST2, ASH2L, SACM1L, CERCAM, ARHGAP25, TRIM22, CPQ, STK4, MMP7, POLD1, ZNF331, GJB4, FOXP2, CD52, AKR1C2, KRT17, CALD1, CPNE8, ADAT2, TRAPPC13, AGT, CHI3L1, AKR1B10, BGN, TAOK2, NKG7, FAM3B, SH2D2A, CREM, ITK, CXCR4, GEMIN6, MPP7, MXRA5, PTGDS, DNAJC12
Column: gutjnl-2019-319438supp010.xlsx-DEGs_of_cluster_in_FAP3-gene

Genes (65): CA2, PGRMC1, POC1B, ANPEP, GPHRA, TMEM203, PEX3, AKR1C3, MS4A12, KLF2, SLC9A4, UBE2C, CDCA8, DERA, CCNB2, LY75, SDHAF3, MAD2L1, PEX11B, HACD3, TMT1B, ASF1B, EMC4, STK26, CCNB1, ARG2, MRPL13, ZNF543, ATM, BIRC5, HMMR, HNRNPLL, C3orf38, REG3A, MZT1, SKA1, PRDX3, PARP15, MALL, TMEM171, TLE3, ADH1C, MRPL45, GOLT1B, TUBG1, TXNDC9, MGST3, SLC26A3, CEACAM7, FBXO8, STEAP1, PCDH11Y, FABP1, AKR1B10, ITGB5, FEN1, FBXL5, LEPR, ZFYVE21, L2HGDH, PGM1, PEPD, CA1, NAT2, RPS4Y1
Column: gutjnl-2019-319438supp010.xlsx-DEGs_of_cluster_in_FAP4-gene

Genes (267): BRIP1, PLP2, ZMAT1, PLXDC2, METTL21A, ALDH6A1, TNIK, NYAP2, SLC6A8, BAG5, MALL, TMEM165, PDE7A, UHRF1, PPP1R14A, F2R, IL17RD, BCL2A1, ZNF850, NRXN3, ZNF718, FOXK1, MTLN, PDP2, CASP8, HLA-DQA1, ATP6V1A, MUC12, USP33, RAD18, MANBA, SPC25, L2HGDH, PPP4R2, WRN, PARP12, RB1, BCDIN3D, CASP5, RBBP4, GMCL1, MS4A12, ARL8B, HHLA2, BCKDHB, PARP15, ZNF426, POC1A, WAPL, ARL17A, ADGRV1, LRP6, SBSPON, PLAC8, SRGAP2B, MIB2, PARD6G, THADA, TMEM212, SLC25A13, DDT, AAK1, PDE12, ORC4, LEPR, PRSS12, FCN1, BLOC1S2, NXPE3, DCAF15, SEMA4F, ZNF420, OLFML2A, GUCA2A, PCNX1, PCDH11Y, GPNMB, C17orf75, NAV3, ZKSCAN3, ICAM1, TRMT9B, REG3A, MIB1, KCNN3, SLC26A2, SYNE1, FGFRL1, GRK3, CEACAM1, LPP, CDKN2B, ZNF2, ASTN2, STRAP, CCDC122, VPS13A, SPARC, ICA1L, SLC36A1, POU5F1, TEX101, HPS1, RNF19A, VGLL3, CDC26, ZNF669, RAB21, SCNN1B, BCKDHA, SHISA9, DDX31, HSPBP1, HYOU1, ZNF543, OPHN1, MCU, ZNF490, RTCA, LAMA5, REEP3, HLA-DPB1, ZNF585B, PRKCI, FCAR, ARL6IP6, CCL4, DHRS9, ANPEP, NEB, ERCC6L2, MAB21L3, JAK3, IL7R, CEBPB, NEO1, TIPE1, EMP1, EIF5AL1, CD177, PCDH15, FBXL20, CEACAM7, TTI2, LYPD8, WDR31, ST3GAL1, SLC9A4, SVOP, PRELID1, SECTM1, DSEL, ZNF770, IKZF3, ZNF493, MAPRE3, SLC17A4, CA4, CLCA4, CD109, GDA, CES2, KRT10, ORAI2, TYW5, GCNT3, ATP1B2, ST6GALNAC6, POU2F2, HSD17B2, ATM, CUL3, PTPRD, PTCHD4, TVP23C, STIL, XPNPEP3, SLC51B, SIRT6, MANEAL, STAU2, INMT, GABRB2, THY1, IFI6, CEACAM6, LYST, LLGL1, LIX1L, EPCIP, ECT2, ZNF829, ABCC9, HBS1L, CDCA3, STEEP1, ZNF793, ACLY, NCAPH, TBC1D24, CCSER2, COA1, CCNY, BTNL3, MEP1A, EDN3, XKR9, TBC1D32, PCP4, CCL3, YES1, TBCK, IL1B, C2orf72, SFTPB, KIAA0825, RELB, DZIP3, LIF, PPHLN1, TMEM37, STXBP5, MYLK, ZNF454, CLIC5, HOXB13, SLC26A3, SLC30A6, KIF3A, SYT15, DDX60L, RETNLB, CCL11, TMIGD1, UBE2Q2, GLB1, TRPM6, PLEKHG2, MOGAT3, MYD88, TTN, PTPRJ, PUM2, LRRC28, QPCTL, ITCH, KIF18B, SLC16A7, NR4A3, MEF2C, LYRM2, STAT5B, HOXA10, MGAT4A, AKAP19, COL1A1, AQP8, ARHGEF3, SLC13A1, ZSCAN2, QPCT, TCTN1, HIPK3, EPHA2, ZNF544, CHST6, ATRN
Column: gutjnl-2019-319438supp010.xlsx-DEGs_of_cluster_in_FAP5-gene

Genes (334): RPL39L, PPP1R14A, DPP4, PLXNA1, STOM, AGRN, PEX5, TSPAN7, ARL4D, SCAMP1, RARRES2, MMP11, SLC1A1, FARP1, DKK3, MSTO1, CDC25B, TTC9, BST2, RNF168, COL3A1, IQCH, PRODH, NETO2, PPP1R8, PPARGC1A, MED10, LOXL2, KLK10, CRKL, IL1A, UBE2E2, UQCC1, CYP4F2, B4GALNT4, CCN6, TNFSF13B, ITGA11, P2RY13, ZNF681, SUCNR1, PDE3A, RARRES1, NR0B2, ANTXR1, TRAF6, PLTP, NPTX2, TNS4, SSUH2, ADAMTS2, TPSAB1, TTK, CHAMP1, HSD17B4, KRT16, TTC32, IER5L, CPT2, COL11A1, CXCL9, ZNF57, ACSL4, CKMT2, CTLA4, NCKAP1L, PCDHB9, RAMP1, EPOP, MAP3K2, MS4A6A, TDRD7, SLC18A2, TRIT1, AUTS2, DSCC1, CDK1, MLXIPL, JCHAIN, BMP4, CSH1, TMEM184B, DENND1C, DCN, PDK3, BBS5, DPEP1, LRRC32, RFC5, PTCH1, LDAF1, LUM, SPON2, MT1F, EDNRB, COL5A1, IL6R, FIP1L1, SPRR3, PHGDH, COL1A2, SYNGAP1, INSL5, CYTIP, REP15, OTOP2, BUB1B, SPRR2A, MSN, PCSK1N, TNNI3, CTSK, PLPP3, SLC16A3, NCF2, REPIN1, SLC6A14, EMILIN1, SIX4, PROCR, IGFL2, SLC35D3, SHISA2, SLC7A4, GET1, SLC30A1, OAS3, INPP5D, CTSZ, APOLD1, CPS1, ZMIZ1, CSF1, COL4A1, ARHGAP28, CCDC82, GPR3, IGDCC4, UBE2E1, ASTN2, GCG, PROM2, PYY, SLC7A8, CLDN15, RGS2, BTNL9, TPD52L1, STARD13, PAFAH1B2, TSR2, HGF, CEP76, TFF2, PIP4K2B, COL12A1, WDR72, SLX9, NADK2, EDIL3, AQP1, DUSP7, CCDC51, GTF3C3, TNC, CHGA, BEGAIN, ACOT8, PIWIL1, MT1G, CYBRD1, TMEM52, MS4A2, CLCA1, SCNN1B, CPNE7, ZBTB18, SLC16A4, NFYB, OLFML2A, RGS1, NES, RASA4, ISLR, CFTR, MT1H, SI, PGF, TM4SF4, PIERCE1, SKA3, KLK7, REEP6, LY6G6D, CEP55, OLFM4, BMP7, RIN2, GALNT18, FAM114A2, MMP12, PLAAT4, PCDH18, TYMP, LIMD1, SLC6A20, KIF11, CCDC9B, FASTKD4, COL27A1, KLK6, TOP1MT, IL1R2, PUS7, MTMR1, PDRG1, DDX50, TNFRSF11A, WDR5, C1QC, FGF19, UHRF1, ARHGEF11, TNNT1, CNN3, ANP32B, B3GNT7, TAC1, CA1, UNC13D, RRM2, APMAP, ORAI3, ANXA13, B3GALNT2, SIRPA, DDX54, HS3ST1, VPS37A, SERPINF1, HTRA1, KLF9, NR5A2, ZBTB1, COL1A1, MRC2, EVA1A, CCNB1IP1, CLMB, SPRR2D, SPRR1B, FMOD, FANCI, BEST2, COG3, CPXM1, UBD, AKNA, GALNT10, TGFB3, GPX3, COL6A3, IL1RN, SLC17A5, LOX, SPIB, CHERP, GSTA1, GUCA2A, SPARC, MMP7, PCMTD2, CA7, STMN3, TMEM243, LGALS2, CA4, ASPHD1, AOAH, GNG4, SERPINA1, GULP1, KLHDC1, GLIPR2, PDK4, NMU, ACTL8, RGS14, CGREF1, ZNF334, SEPTIN1, CXCL10, BEST4, KCNH2, KRT6A, CRABP2, RHOBTB3, ATP5MGL, SHMT2, ACTG2, CDCA2, ZIC5, DNAJC21, COQ8A, SLC60A1, TM4SF20, MT1M, PRPSAP2, ZNF829, SLC43A3, TPSB2, CD69, SLPI, QSOX2, LY6G6C, THOC5, DHX33, WWC3, SPRR1A, IFITM1, MRPL45, NTAQ1, HMMR, HMOX1, HEXB, OSBPL3, HLA-DMB, IMMP2L, KRT17, SNAP23, GJB5, CTTNBP2, DYNLT2B, CPA3
Column: gutjnl-2019-319438supp010.xlsx-DEGs_of_cluster_in_MAP1-gene

Genes (1046): TMEM176B, PDHB, MAP2K2, EIF4EBP2, MACROH2A1, TMEM171, P2RX4, DCTPP1, NXPE4, SURF4, ST6GALNAC1, CALM3, SI, NDUFS6, CA4, CSDE1, KIF5B, PFKL, CDS1, GUCA2A, PRSS3, GNG12, ATP5F1D, MB, FABP2, COPB1, MAPK1IP1L, BDH1, IST1, RALY, AKR1C3, LAPTM4A, GLIPR2, PSMB3, TRIB3, HSPA6, TMEM14C, GFPT1, MTUS1, ARF3, ME1, BZW1, MLEC, CLDN2, PSMB1, GABARAP, GNA11, PRELID2, CFTR, TPMT, ZG16, GSTK1, MGLL, CMPK1, ORMDL2, CANT1, TMBIM4, TMEM54, PPP1CC, GSTO1, TMEM59, ALDH2, HIGD2A, GAK, SDHA, LY6E, ACOT13, TCEA3, ETV4, GTF3C6, SATB2, PCSK7, SLC4A4, AGR3, FDFT1, S100A16, RAP1B, ANXA4, ATP5PF, PLCE1, CYSTM1, MYDGF, RAC1, CCT8, CALCOCO2, NIPSNAP3A, TMEM131, AAMP, NR2F6, MDH2, ATRAID, CCT5, TSPAN7, COMTD1, AKR1B10, MUC13, ITM2B, PLA2G2A, PLS1, EI24, SMIM15, GHITM, TPI1, STARD7, ATP5MC1, FXYD3, HEPH, MSLN, NCOA4, CD164, GOT2, DNAJC15, GPR15LG, ADH5, VPS29, NDUFA5, CTSD, NBR1, CLTA, RPS4Y1, USP22, TMEM238L, MPC2, ATP2A3, TSPAN8, PTGER4, ECH1, CDX2, CDC42SE2, NDUFB5, TLE5, NET1, PSMA6, RAB10, HINT2, CHCHD10, PRR13, ETHE1, IDI1, TMBIM6, RNASE4, TIMM13, ATP5PB, CYP4F12, AGPAT2, EDIL3, YWHAQ, CHMP1B, KLF4, KRT19, ZBTB7A, LYZ, CLDN7, CMTM6, TMEM87B, HNRNPL, HSD11B2, SEC11A, LSR, DDR1, ATP10B, ABRACL, SERINC2, TNFSF10, RASSF7, NAMPT, DYNLT1, GPR160, KDELR1, UGT2A3, PCBD1, TMOD3, MYO1A, MMADHC, PGGHG, PRR15, IFI6, IDH2, DNM2, FAM162A, COX7A2L, SERP1, AURKAIP1, EZR, APOBR, MRPL41, NDUFB10, TUFM, SF3B5, KLF5, COX8A, RNF114, HDAC1, PKIB, RARRES2, LGALS4, S100P, SULT1A1, GPI, KRAS, POMP, EFNB2, CGN, CACYBP, REEP5, AZIN1, SEC13, PPARG, IQGAP1, CXCL8, MRPL18, CKMT1B, UQCRC1, HSPH1, PXMP2, SLC38A1, PLGRKT, TMED7, CDH1, NME1, SQOR, SDC1, AOC1, RBX1, RAD21, TMEM98, PTGES3, PIGZ, TMPRSS4, TMCO1, MGST3, SGPP2, SF3B4, DSG3, BCAS1, CAPZA1, B3GNT7, PLAC8, PSME2, NDUFA2, TMEM176A, ZFAND2A, ESD, NAPA, SCP2, NT5C3A, PSAT1, SUMO2, COPG1, FLNB, RAB7A, NEDD4L, PNRC2, TMEM106C, CDC42EP5, ACTR2, BANF1, NDUFA6, ATP5MF, IQGAP2, RHOA, SLC25A24, AKAP19, NDUFS2, ST14, CHMP1A, RAB11FIP1, CD2AP, HSPD1, SELENOT, KRTCAP3, RPN1, SPCS1, PPP2CA, TMEM14B, MAZ, AHCYL1, ADH1C, MICOS10, CHMP5, MDH1, TMEM141, LAD1, MYH9, TMED2, XRCC6, CCL28, MGST1, UBE2N, ATP5PO, GALNT1, TDP2, CS, ATP5MG, AMN, CEBPG, URAD, NOX1, PSMB8, ACSS2, PHB2, UBE2D2, CD24, HMGCS1, MT1X, PPIF, GRN, GALNT7, DYNC1LI2, SKP1, CTTN, NAA38, RIOK3, MGAT4B, SHROOM3, PROCR, SUCLG2, DYNLL1, GTF2A2, PSMD8, RTN4, NADK, FCGBP, USP37, VAPA, FLNA, APLP2, SEC61B, SLC26A3, ATP6V0C, MYL12A, COX17, UGT2B17, PDIA4, INAVA, UBE2L3, B3GNT5, LMAN2, TP53INP2, MRPS6, RTN3, MUC1, MGST2, PYY, LAMTOR1, PSMB2, TMPRSS2, MORF4L1, DLD, TRABD2A, STAP2, LASP1, SEC61G, CDH17, IMMT, NARS1, ATP6V1G1, LDHA, GALM, STOML2, MT1E, CD59, KIF13B, SLC25A1, MALL, PKM, MT1H, CAMTA1, LSM4, MYO1D, MYH14, CCND2, CDX1, TXNIP, ATP5MC3, PLEKHB2, EPS8, ESRP1, TMT1A, PSMA4, TSPAN1, MT2A, SYPL1, MOB3B, MRPS35, TP53I3, RER1, SLC25A3, FUT3, PPA2, TSC22D1, RAPGEFL1, NPTN, EPB41L4B, YIF1A, NDUFC1, IRF6, PGRMC1, RNF10, CSRP1, VDAC3, RAB1B, HNRNPC, HSD17B11, MS4A12, PLA2G10, HMGCS2, SLC35A3, GNB1, DECR1, NDUFA9, MRPL14, GNAQ, LYPLA1, GABRE, AP2S1, HK2, PGCKA1, REEP6, NDUFB9, SERINC5, MAPK13, SLC50A1, GOT1, PKP2, TBL1XR1, ELOC, VPS4B, SUMO3, ALDH3A2, KARS1, TMC4, GIPC1, MPZL1, RBM47, CAPN5, EIF2S3, ARPC1A, NDUFA7, ARL6IP1, RPN2, PON2, TIMM17A, NHSL3, PGM1, PDIA3, HNRNPAB, PDCD4, MAL2, NOL7, PPP1CB, ACADS, SLC26A2, PRDX3, MUC5B, HRCT1, CNDP2, NDUFB4, GNE, LGALS3, BST2, HSD17B12, BCAP31, GOLM2, SDHB, GMDS, MT1F, FBLIM1, RTCB, HADHB, NDUFS7, ARL1, PTPRF, NDUFB6, IDH1, DCTN2, PRDX2, CNIH1, ID3, TPD52, DAZAP2, CAPZB, ERBB3, TMEM9B, ATP5F1B, EFCAB14, PRDX6, MORF4L2, EIF4G2, C9orf152, CISD3, ZFP91, VAMP8, UBE2K, MKNK2, CIB1, ANPEP, CRYL1, HSPA9, LGALS9C, CCNG1, SERPINH1, STOM, BAG1, GOLM1, CLTC, CEACAM7, LAMTOR4, CLMN, ADIRF, AHNAK, ETNK1, MTMR11, CALM2, PCK2, CA12, CYP51A1, MRPL51, TST, ATP1B1, MAP2K6, TALDO1, ARF6, TSPAN13, UQCR10, PCK1, EFNA1, MCTS1, CALM1, PGRMC2, MAPK3, MT1G, HSPB1, TAGLN2, RNF7, SLC20A1, TM9SF2, COQ9, MAOA, DPEP1, FKBP1A, FAM120A, RAB11A, CD63, SARAF, MUC4, P4HB, DMAC1, DGAT1, ARL6IP5, IL32, REG4, PTTG1IP, PHGR1, FABP5, COL1A2, ARF4, CAB39, HDGF, ANXA7, CYCS, NDUFS8, GNB2, ADI1, CLCA1, AVPI1, EBP, MICOS13, SRP9, ECHDC1, SERPINB1, MOGAT2, TM9SF3, SLC25A23, CTNNA1, ECHS1, EMC3, UAP1, EIF3L, OCIAD2, CYC1, RAB1A, LGALS2, RABAC1, XRCC5, HNRNPK, CALML4, MRPL35, PSMA3, ATP6V0B, CNNM4, SNRPC, COX7B, APP, CDHR5, CLN3, SF3B6, EPCAM, FKBP3, RETREG1, FAHD1, COX7A2, SELENOW, SERPINE2, ARF5, ANXA11, FRYL, GAS6, ATP1B3, LITAF, COX6C, RMND5A, CCT2, GDI2, RNASE1, SIVA1, NDUFAB1, SPINT1, TMBIM1, KLF6, TXNDC17, RETSAT, MRPS16, TRPM4, SFN, MARCKS, CBR1, HSBP1, PEBP1, KHDRBS1, TMED10, UQCRC2, DPY30, COL4A1, AGR2, VCP, NIPSNAP2, LGALS9, CAPN1, PSMA2, BSG, GABARAPL2, PTBP3, PYCARD, ARF1, F11R, FABP1, CAPZA2, IDH3B, GMNN, GPBP1L1, C6orf136, LIMA1, JTB, PDHA1, TPM2, SLC25A5, NDUFB8, PDCD6, TPM3, UBD, JUP, SELENBP1, NDUFV2, PCBP1, ETFB, TUBA1C, MXD1, MT1M, CCDC47, ENTPD5, PIGR, CKMT1A, TWF1, TFF1, PRKACB, SUCLG1, FAM3D, AMD1, TRIM29, CD9, SYNJ2BP, PTGR1, SLC67A1, HIGD1A, PRKAR2A, KRT20, FOXQ1, POLR2E, AHCYL2, NPC2, LYPD8, MLF2, ADD3, SMDT1, GCNT3, YWHAH, NUPR1, ITM2C, NR3C2, MPC1, PFKFB2, OLFM4, OSTC, SDHD, PNKD, CDK2AP2, SH3BGRL2, TGFBI, EIF4A2, CALD1, GPA33, SEPHS2, SSU72, ACSL5, VIL1, NDUFS3, GGT6, FBXW5, YWHAE, NIPAL1, NOP10, EIF6, GGH, CHCHD3, MIDEAS, PGAM1, SLC39A8, SNX5, TOMM5, TMEM219, PLEKHJ1, UBE2D3, PGK1, EIF4G1, PSMA5, ARPC4, CKAP4, CMAS, RAN, DSG2, NDUFA12, ACAA2, YWHAB, PPP2R1A, ATP1A1, SPTBN1, CEACAM1, PDLIM5, EHF, YWHAZ, SNRPE, PDLIM1, CLTB, CORO2A, EPHX2, NIBAN2, OS9, THBS1, ATP5MK, CAMK2N1, IDH3A, GLTP, ACOX1, TGOLN2, UQCRFS1, PSMD7, ATP2A2, PRR15L, LRP10, RAB2A, DSC2, SMIM14, CAP1, SEMA6A, TSPAN3, ITGB1, PPIC, NFE2L1, OVOL1, S100A14, JPT1, TMX2, SLC44A4, NDUFV1, CKS2, NDUFS4, BOLA3, PRELID3B, TSPAN6, SELENOS, SCD, MKRN1, MUC5AC, NDRG1, FAR1, CHMP2A, COX14, TIMP1, METRNL, RAMP1, SH3KBP1, CASP1, HINT1, PHB1, PADI2, COX5A, SLC9A2, ACP1, AKAP1, SCAMP2, DDAH1, ASL, SLC16A1, MLXIPL, MTCH2, PLCD3, NDUFA10, IGFBP4, ABHD11, VSIG2, GRPEL1, SPINT2, LGALS3BP, TMEM87A, MPST, DBI, CHP1, SDC4, BAD, OPTN, OAT, COX6A1, PLAAT3, OXA1L, ABLIM1, MRPL13, TNFRSF1A, IP6K2, CYB5B, COPE, VDAC2, CES2, ANXA2, PRDX1, PDE8A, TOMM22, BLVRB, CLDN1, CDC50B, TMEM50A, FKBP4, CIAO2A, HKDC1, NANS, TSPO, MCRIP2, GDE1, SYNGR2, TFRC, SPPL2A, NRARP, ATP5F1C, TUBA1B, PPCS, MKKS, BRK1, PSMB4, HNRNPF, HTATIP2, HADH, CA2, CHP2, AQP8, PSMB5, SLC29A1, CASP7, MISP, PPP1R14D, SLC25A39, TESC, PDCD6IP, ARPC5, CYB5A, NDUFB2, CEACAM6, RSU1, HSBP1L1, SMAGP, RHOC, AP1M2, CIAO2B, CRYAB, ABHD17C, AK2, PTP4A1, SLC25A11, VAV3, GSR, DSP, HADHA, KRT17, CAPNS1, SPON2, MMP7, LGR5, PLAU, TXN2, EIF3I, EIF3H, MRPS34, CDC42, MMP12, TFG, LRRC19, NUDT22, CPM, PAPSS2, MRPL27, DHRS11, WASL, NDUFB1, SRI, COA3, TOB1, POLD4, ARPC2, UGDH, SEPTIN11, MRPS18B, STAT3, LRPPRC, ATP5MJ, WDR1, FH, KGD4, MVP, ETFA, PSMD11, KLF3, SPINK4, TFCP2L1, BMP4, LGR4, PTBP1, F2RL1, CAT, AP2M1, RAB14, PRXL2A, SDF4, FZD5, SERPINB5, CES3, CMBL, CA1, OCIAD1, ACTN4, PARM1, PLEKHA4, TMEM45B, LRRFIP1, EIF4H, ATP8B1, CSNK2B, VDAC1, PTP4A2, ALKBH7, GSKIP, NDUFC2, PIGT, GLOD4, TUBB4B, SDCBP, ATP5PD, HNF4A, FAM107B, SLC39A5, ACTR3, SPR, RAB5B, CD177, ECI2, ATP6V0E1, CHMP2B, ACAT1, MAP1LC3B, ZNF706, NDUFB3, CNBP, CTSS, ENO1, SOD1, ZDHHC3, HMGCR, C14orf119, SNX6, SFT2D1, ATP6V0D1, LTAP1, EIF5A, FUCA1, MIER1, PSMD2, EIF3K, DHCR24, CKB, BCL2L15, ABCD3, CLRN3, STK24, PBLD, ADTRP, ARHGDIA, COXFA4L3, SLC44A1, GALNT12, KDELR2, MYO1C, PSMD3, CDCP1, NDUFA8, GNG5, CPT1A, BLOC1S1, PSMA7, MYL12B, MOB1A, ATP5F1A, NHSL1, UGP2, TAPBP, EMP2, FCGRT, ARPC3, AKR7A2, CANX, IVNS1ABP, SH3GLB1, SYNCRIP, HMGCL, SRSF3, KLK11, HDHD3, PRSS8, CAPN2
Column: gutjnl-2019-319438supp011.xlsx-Sheet1-Gene

Paper: PMC7306982
